Source: Rummagene, which extracts columns of genes from supplementary tables. Genes are given as human symbols even where the study used another organism, and not in the table's order.

Genes (6): ALDH1A3, GAPDH, CD44, CD24, CD109, CD164
Column: ijo-55-05-1003.nxml--Gene
Caption: ALDH1A3 and ALDH3B2 also belong to the ALDH family, and may have similar functions (**Table III**)  GO analysis of upregulated genes in SK-BR-3 vs. MDA-MB-231 cellsGeneALDH1A1ALDH1A3ALDH1L1ALDH1L2ALDH3B2ALDH4A1B, Leukocyte markersCD24CD109CD164C, CSC markersEpCAM

Genes (41): ERBB2, ALDH2, CXCL2, SNAI2, CD164, ALDH3B2, CCL22, ITGB1, ERBB3, CX3CR1, CLDN3, CLDN7, CLDN12, FN1, TNF, CLDN9, CLDN2, ALDH1A1, VEGFC, VEGFA, ALDH1L2, CXCL1, CLDN4, CXCL8, ALDH1A3, CXCR4, CXCR6, CDH11, ACTA2, CD109, CLDN8, CXCL3, ALDH1L1, VIM, ALDH4A1, CD44, CXCL16, CX3CL1, ITGA5, PROCR, CD24
Column: ijo-55-05-1003.nxml--A_ALDH_family

Genes (9): CD24, ALDH4A1, ALDH1L1, ALDH1L2, ALDH1A3, ALDH3B2, ALDH1A1, CD164, CD109
Column: ijo-55-05-1003.nxml--A_ALDH1_family

Paper: PMC6776190
